Gene lists read by software from the paper's tables and supplementary files (Rummagene). Names were converted to human gene symbols, whatever the organism studied; row order is not kept.

Genes (1306): AAGAB, AAK1, ABCA3, ABCB6, ABCC10, ABCE1, ABHD11, ABHD16A, ABHD3, ABHD4, ABR, ABT1, ACAP2, ACE, ACOT11, ACOX1, ACRBP, ACSL4, ACTN4, ACTR10, ACVR2B, ADAM10, ADAM12, ADAM22, ADAMTS3, ADAMTS7, ADAMTSL4, ADAP1, ADCY9, ADGRG5, ADM2, AEBP2, AFF1, AFF4, AGAP2, AGO2, AHNAK2, AHSA1, AKAP19, AKIRIN1, AKNA, AKT1, AKT1S1, AKT3, ALDH5A1, ALKBH8, AMMECR1, ANKRA2, ANKRD13B, ANKRD17, ANKRD35, ANKRD52, ANO6, ANXA6, AP1G1, AP2B1, AP3M1, API5, APOLD1, APPL2, APTX, AQR, AREL1, ARF3, ARF4, ARHGAP12, ARHGAP25, ARHGAP42, ARID3A, ARL14EP, ARLN, ARMCX4, ARNT, ARPC1A, ARPP19, ARRDC3, ARSB, ASAP1, ASB1, ASL, ASS1, ASXL2, ATF1, ATF2, ATF4, ATF5, ATF6, ATG10, ATG16L1, ATG2A, ATG2B, ATG4D, ATL3, ATN1, ATOSA, ATP11B, ATP13A3, ATP1A1, ATP1B1, ATP2B1, ATP6V0A2, ATP6V0E2, ATP8A1, ATP9A, AVL9, B3GALNT2, B3GNT5, B4GALT1, B4GALT5, B4GAT1, BATF, BAZ2A, BBS7, BCL2, BCL2L1, BCL2L2, BCL3, BCL6, BCL7A, BCL7B, BEX1, BLTP3B, BMPR2, BOD1L1, BOLA3, BPNT1, BPTF, BRD4, BRI3, BRI3BP, BTBD1, BTBD10, BTBD9, BTG3, BTN3A2, BTRC, BZW1, C12orf76, C17orf58, C18orf54, C19orf12, C19orf38, C1D, C1GALT1C1, C1RL, C1orf174, C1orf50, C21orf91, C3orf18, C6orf136, C8orf58, C9orf40, C9orf72, CA1, CA2, CAAP1, CACNA1I, CACUL1, CALHM2, CALM3, CAMSAP1, CAMTA2, CAPN2, CARD11, CARD9, CARM1, CASK, CASP3, CBFA2T2, CBFA2T3, CBLL1, CBX1, CBX2, CBX6, CC2D1A, CCDC127, CCDC141, CCDC34, CCDC47, CCDC6, CCDC88B, CCNA1, CCNA2, CCND3, CCNE1, CCNE2, CCNYL1, CCP110, CCSER2, CD101, CD2, CD276, CD2AP, CD34, CD44, CD46, CD55, CD79A, CD84, CDC25B, CDC42EP3, CDC45, CDCA4, CDIN1, CDK16, CDK6, CDKN1B, CDKN2D, CDV3, CDYL2, CEBPB, CELF2, CEP120, CEP162, CEP19, CEP350, CEP43, CERK, CERS6, CETN2, CFH, CFP, CHAC1, CHCHD2, CHURC1, CIITA, CINP, CKAP4, CKS2, CLDN6, CLDND1, CLK1, CLN6, CLN8, CLTC, CNEP1R1, CNOT12, CNOT2, CNOT6, CNR2, CNTRL, COA1, COPS7A, COQ10B, CORO1C, COX17, CPEB4, CPS1, CPT2, CREBL2, CRELD2, CRLF3, CRTC3, CRY2, CSRP2, CTDSP1, CTDSPL, CTHRC1, CTSB, CTSS, CTSZ, CTXN1, CUL4B, CUL5, CWC27, CXXC1, CYB561D1, CYB5R1, CYBRD1, CYC1, CYTIP, DAG1, DALRD3, DAP3, DBN1, DCAF15, DCHS1, DCP2, DCPS, DCTN4, DCUN1D1, DDHD1, DDX11, DDX18, DDX20, DENND1B, DENND4B, DENND6A, DFFB, DGAT1, DHRS13, DHRS7B, DHX33, DICER1, DIXDC1, DKC1, DLC1, DLST, DMXL1, DNAAF19, DNAJA4, DNAJB4, DNAJC2, DNPH1, DNTTIP1, DOCK5, DPY19L1, DRC9, DSTYK, DTD1, DTWD2, DUSP3, DUSP6, DVL1, DYRK4, E2F2, E2F4, E2F7, ECM1, EEA1, EEF2K, EFNB1, EHBP1, EHD3, EIF3I, ELAC1, ELK3, ELK4, ELL, ELMOD2, ELOVL1, ELOVL3, ELOVL6, ELOVL7, ELP3, EMC4, EMC7, EMILIN1, EML2, ENDOD1, ENOPH1, ENOX2, ENTPD4, ENTPD6, EP300, EPB42, EPM2AIP1, ERLIN1, ESAM, ESD, ESRRA, ETAA1, ETS1, ETS2, ETV4, ETV5, EVI5, EXOC7, EXTL3, F11R, F13A1, F2R, FADS1, FADS2, FAF1, FAM107B, FAM135A, FAM13B, FAM174A, FAM174B, FAM32A, FAM43A, FAM91A1, FASTKD5, FBLN2, FBXL12, FBXL14, FBXL3, FBXO45, FBXW11, FBXW2, FCER1A, FCGR2A, FCHSD2, FDPS, FEZ2, FGFR1, FGFR4, FGGY, FGL2, FKBP14, FLI1, FLT3, FLVCR1, FNBP1, FNBP1L, FNDC3B, FOSL1, FOSL2, FOXJ1, FOXJ2, FOXN3, FRS2, FST, FSTL1, FTH1, FTO, FUNDC1, FURIN, FYTTD1, FZD5, G3BP1, G3BP2, G6PC3, GAA, GAB3, GADD45B, GAK, GALNT3, GAN, GAS7, GATA3, GATM, GBP5, GCNT2, GCSAML, GDI1, GGACT, GIPC1, GIT2, GJD3, GK, GK5, GLA, GLE1, GLUL, GNA11, GNAQ, GNAS, GNB1, GNB5, GNPAT, GOLM1, GOLT1B, GOPC, GPAM, GPATCH8, GPD2, GPHN, GPR107, GPR137B, GPR146, GPR183, GPRC5C, GPSM1, GPT2, GRIPAP1, GRPEL2, GSK3B, GSPT2, GTF2H1, GTF2H3, HACD2, HADH, HAL, HAVCR2, HCFC1R1, HDAC9, HDIP1, HEATR6, HECTD3, HELZ2, HERC6, HERPUD1, HEXB, HGSNAT, HIC2, HIF1AN, HINT3, HIPK3, HIVEP2, HLA-DMA, HLA-DMB, HLA-DPA1, HLA-DPB1, HLA-DRA, HLA-DRB1, HLF, HMGN5, HNRNPA0, HOMER2, HOOK1, HPGDS, HPS4, HPSE, HRAS, HSH2D, HTATIP2, HYAL3, ICE1, ID2, IDH3A, IDS, IFIT1, IFIT2, IFNAR1, IFT54, IFT70A, IFT74, IFT80, IGF2BP2, IGFBP4, IKBIP, IKZF1, IKZF2, IL1B, IL1RAP, IL2RB, IL5RA, IMMT, INPP4A, IPO5, IQGAP2, IQSEC1, IRAK1, IRF4, IRF8, ITGA2B, ITGAL, ITGAV, ITGB1, ITPR2, ITPRIPL1, ITPRIPL2, ITSN1, JAGN1, JMJD8, JTB, KAT6A, KBTBD8, KCNK5, KCNQ5, KCTD20, KCTD3, KDELR3, KDM2A, KDM3A, KDM5B, KHDRBS1, KHK, KHSRP, KIAA0232, KIAA0319L, KIAA0753, KIAA1191, KIF13A, KIF13B, KIF16B, KIF1C, KIF5B, KLC2, KLHDC10, KLHL18, KLRG1, KRT1, KRT79, LAMB2, LANCL1, LAP3, LAPTM4A, LARP4, LASP1, LAX1, LDLRAD4, LEPROT, LETM1, LGALS12, LIAS, LIG4, LIMD2, LIN28B, LIN52, LIN7C, LINGO3, LMF1, LMLN, LMO2, LNX2, LONP1, LOXL3, LPAR2, LPGAT1, LPO, LPP, LPXN, LRBA, LRCH1, LRRC3, LRRC57, LRRC8A, LRRC8B, LSM12, LSM14B, LSS, LTB, LTK, LTN1, LYRM1, LYSMD2, LZTFL1, M6PR, MADD, MAGED1, MAGI3, MAN1C1, MAN2A1, MANBAL, MANSC1, MAP10, MAP1B, MAP2K1, MAP3K5, MAP3K7, MAP3K8, MAP4, MAP4K2, MAPK6, MARCKS, MARK3, MAS1L, MAST2, MAST4, MATCAP2, MBNL1, MBNL3, MBOAT2, MBP, MBTPS1, MCM6, MCOLN1, MCU, MDK, ME2, MED13L, MED30, MED6, MEIS1, MEIS2, MEST, METTL15, METTL6, MEX3B, MFAP4, MFN1, MGAT1, MGAT4A, MGLL, MICALL1, MICB, MIDN, MIEN1, MINK1, MKNK2, MLLT1, MLLT3, MLLT6, MMP14, MMRN1, MORC3, MPDZ, MPO, MR1, MRPL18, MRPL19, MRPL34, MRPL42, MRPL43, MRPS10, MRPS6, MS4A7, MSL2, MSMO1, MTA1, MTA3, MTCH1, MTHFD2, MTIF3, MTRF1L, MTURN, MTX3, MUTYH, MVP, MYB, MYCN, MYH9, MYL9, MYO19, MYO1C, MYO1E, MYO9A, MZB1, MZT1, NAA15, NAA30, NABP2, NACC1, NAGA, NANOS1, NCEH1, NCOA2, NCOA3, NDFIP1, NDRG2, NDST2, NDUFA13, NDUFAF3, NDUFC1, NDUFS5, NECAP1, NEFH, NEK7, NEU3, NFATC2, NGLY1, NKD1, NNT, NOG, NOL4L, NOMO2, NPEPPS, NPR3, NR1D2, NR2F6, NRBF2, NRBP1, NREP, NRM, NSD1, NT5DC2, NUDT1, NUDT11, NUDT9, NUP35, NUP43, NUS1, NXPE3, NXT2, OAS1, OFD1, OMA1, ORMDL1, ORMDL2, ORMDL3, OSBP, OSBPL3, OSBPL8, OSGIN2, P2RX4, P2RY1, P2RY8, PABPC1, PACSIN2, PAG1, PALM, PAM, PAN3, PANK4, PARD3, PBRM1, PBXIP1, PCBP3, PCCB, PCM1, PCYOX1L, PDCL, PDE1B, PDE4B, PDE4D, PDSS1, PDZD8, PEBP1, PELI1, PELI2, PEX12, PFKFB2, PFKFB3, PGM2L1, PGPEP1, PGRMC1, PHACTR2, PHACTR4, PHAF1, PHF3, PHTF2, PI4KB, PIBF1, PIGO, PIGS, PIK3C2A, PIK3R2, PILRA, PIP4K2C, PISD, PITPNM1, PITPNM2, PJA1, PKD2, PLA2G12A, PLAUR, PLCB3, PLCB4, PLCG1, PLEKHA3, PLEKHB2, PLEKHJ1, PLOD1, PLOD3, PLS1, PLXND1, PMVK, PNKD, POLA1, POLD1, POLG, POLQ, POLR1B, POMK, PON2, POU2F2, PPIL1, PPM1H, PPM1M, PPME1, PPP1CA, PPP1R26, PPP1R27, PPP1R37, PPP2R3C, PPP5C, PPP6C, PPRC1, PRC1, PRDM2, PREP, PRKAG2, PROCR, PRPF8, PRRC2C, PRSS57, PRX, PSTPIP2, PTAFR, PTGFRN, PTGIR, PTGR1, PTGS1, PTK2, PTK7, PTPMT1, PTPN2, PTPRS, PUM1, PUM2, PXK, PXMP4, PYGB, RAB21, RAB27B, RAB34, RAB3D, RAB7B, RAD23A, RAD50, RALB, RALGAPA1, RALGAPA2, RANBP10, RAP2B, RAPGEF5, RASA2, RASGRP2, RASGRP4, RASSF8, RB1CC1, RBM22, RBM38, RBM47, RBSN, RDH11, RECK, RECQL4, REST, RETSAT, REXO1, RFX7, RFXAP, RGL2, RGP1, RHOU, RIN1, RINL, RMND5A, RNF149, RNF167, RNF169, RNF38, RNMT, ROBO1, ROGDI, RPE, RPGRIP1L, RPL7L1, RPS6KA4, RPS6KA5, RPS6KB1, RPS6KB2, RPS6KC1, RRAGD, RRBP1, RREB1, RTKN, RTN4RL2, RTTN, RUMY2, RUNX2, RYK, SACK1F, SALL2, SAMD10, SAMD14, SAMD4B, SAMD9, SAMD9L, SARS2, SART1, SBNO1, SBNO2, SCMH1, SCML1, SCOC, SDC4, SDCCAG8, SDHD, SEC22C, SEC23A, SEC62, SEL1L3, SELENBP1, SELPLG, SEMA3C, SEMA3G, SEMA4C, SEMA7A, SEPHS2, SERPINB10, SERPINB8, SERTAD3, SETX, SFSWAP, SFXN1, SFXN2, SFXN5, SGPP1, SH2B1, SH3GL1, SH3GLB2, SH3KBP1, SH3RF1, SHTN1, SIDT2, SIGMAR1, SIPA1L1, SIRPA, SKAP2, SKP2, SLAIN1, SLAMF7, SLC12A7, SLC15A3, SLC16A7, SLC18A2, SLC22A15, SLC23A2, SLC25A17, SLC25A24, SLC25A30, SLC29A1, SLC2A3, SLC2A6, SLC30A9, SLC35B4, SLC35F6, SLC38A1, SLC38A7, SLC44A1, SLC4A5, SLC4A7, SLC5A3, SLC8A3, SLC9A6, SLC9A7, SLFN11, SLIRP, SLMAP, SLX4IP, SMAD5, SMAP1, SMAP2, SMARCA1, SMARCD1, SMC1A, SMIM13, SNCA, SNF8, SNX1, SNX25, SNX30, SNX6, SNX8, SOCS2, SOCS7, SORBS1, SOS1, SOX4, SP110, SP6, SPATA7, SPC24, SPEN, SPOCK2, SPOP, SPOPL, SPRED1, SPRYD3, SPRYD7, SPTAN1, SQSTM1, SRA1, SREK1, SRF, SRPK1, SRSF4, SSB, SSBP4, SSH1, SSRP1, SSTR2, SSX2IP, ST3GAL5, ST6GALNAC4, ST6GALNAC6, STARD13, STARD4, STAT3, STAT5B, STK16, STK17B, STK35, STK38L, STOX2, STRADB, STS, STUB1, SUCNR1, SUMO2, SYNJ1, SYNJ2BP, SYP, SYTL1, SYTL4, TAB3, TADA3, TAF12, TANC1, TANGO2, TAOK3, TAP1, TASL, TAX1BP1, TBC1D10B, TBC1D14, TBC1D4, TBC1D8B, TCAIM, TCEAL3, TCF15, TCF4, TCP11L1, TES, TESC, TESK1, TESPA1, TET1, TET2, TEX2, TEX9, TGFBR2, TGFBR3, TGIF2, THRA, THUMPD2, TIAM1, TIMM10B, TIMP3, TINF2, TM2D2, TMBIM1, TMCC2, TMED1, TMED10, TMEM119, TMEM131, TMEM144, TMEM160, TMEM167B, TMEM170A, TMEM18, TMEM184B, TMEM242, TMEM69, TMF1, TMPO, TMSB4X, TMX2, TNF, TNFAIP1, TNFRSF14, TNRC6A, TNRC6C, TNS4, TOMM20, TOR1B, TOR2A, TOX, TP53I11, TP53I13, TP53RK, TPK1, TPM1, TPM4, TRAK2, TREML2, TRH, TRIM3, TRPV2, TSPAN5, TSTD1, TTBK2, TTC13, TUBB1, TUBB4A, TULP3, TUSC2, TWF1, TYW2, UBAC1, UBAC2, UBAP2, UBASH3B, UBE2A, UBE2D4, UBE2E1, UBE2J1, UBE2L3, UBE2Q2, UBE2S, UBE2V2, UBE2W, UBE3B, UBE4B, UBN2, UBQLN2, UBTD1, UBXN7, UGT3A2, UHMK1, ULK2, ULK3, UROS, USP12, USP18, USP20, USP28, USP4, USP46, USP47, USP49, USP7, UXS1, VAMP3, VAMP5, VCAN, VCF1, VCPIP1, VGLL4, VMA21, VNN1, VOPP1, VPS37C, VPS4A, VRK3, VTI1B, VWA8, WAPL, WASF3, WBP2, WDR17, WDR45B, WDR48, WNT11, WRAP73, WRNIP1, WT1, XBP1, XKR8, XYLT2, YES1, YPEL1, YRDC, YTHDF1, YTHDF3, YWHAG, ZBTB1, ZBTB16, ZBTB24, ZBTB32, ZBTB34, ZBTB41, ZBTB47, ZBTB7A, ZBTB7B, ZBTB9, ZC3H12B, ZC3H6, ZC3H7B, ZC3HAV1L, ZCCHC2, ZCCHC9, ZDBF2, ZDHHC13, ZDHHC17, ZDHHC18, ZDHHC3, ZDHHC5, ZFP36L2, ZFP90, ZFYVE16, ZFYVE21, ZHX2, ZHX3, ZKSCAN1, ZKSCAN5, ZMYND8, ZNF106, ZNF117, ZNF138, ZNF141, ZNF148, ZNF181, ZNF195, ZNF22, ZNF25, ZNF251, ZNF253, ZNF254, ZNF260, ZNF268, ZNF273, ZNF286A, ZNF3, ZNF302, ZNF304, ZNF33A, ZNF343, ZNF350, ZNF384, ZNF385A, ZNF426, ZNF43, ZNF431, ZNF507, ZNF510, ZNF572, ZNF579, ZNF595, ZNF606, ZNF618, ZNF667, ZNF672, ZNF675, ZNF681, ZNF704, ZNF708, ZNF711, ZNF714, ZNF721, ZNF813, ZNF827, ZNF85, ZNF853, ZNF91, ZNF92, ZNF93, ZSCAN18, ZW10, ZZEF1
Column: BLOOD_BLD-2025-028877-mmc2.csv--Supp_Table_2_Differentially_expressed_genes_upon_LIN28B_KD_in_FL_CD_34_cells_downregulated_genes_have_log2FoldChange_0

Genes (368): ABCE1, ACAT2, ACTL6A, ADGRL3, ADK, ADNP, AFG2B, AGPS, AK3, ANAPC1, ANAPC5, ANKRD28, ANP32A, API5, ARHGEF18, ARIH2, ARPP21, ASXL2, ATIC, ATP11B, ATP13A3, ATP8A1, ATR, B4GALT2, BAG1, BAHCC1, BAZ1A, BCL2, BRCA1, BRD4, BTBD1, BUB3, BZW2, C8orf33, CALU, CAMK2D, CAMSAP1, CCAR1, CCDC124, CCT2, CD2AP, CD44, CDC25A, CDC42EP3, CDC45, CDCA7, CDK1, CDK2AP2, CDK4, CDV3, CELF2, CEP350, CFDP1, CHAF1A, CHCHD7, CHEK1, CLUH, CMPK1, CPNE7, CSPG4, CUL4A, CXXC1, DAZAP1, DBN1, DCAF12, DCAF16, DCP2, DDX1, DDX11, DDX18, DDX49, DGCR8, DHX15, DHX9, DIAPH1, DNAJC2, DNAJC8, DNMT1, DPY19L3, DPYSL2, E2F2, E2F3, EBF1, EBPL, EIF1AX, EIF3I, EIF3J, ETS1, ETS2, EXOC7, EXOSC3, EZH2, FAR1, FASN, FBN2, FBXO5, FEN1, FKBP5, FLI1, FMNL2, FOXM1, FUS, FUT8, G3BP2, GAB2, GATAD2A, GDF11, GEMIN4, GLE1, GLG1, GNAS, GPAA1, GPATCH4, GPATCH8, GPBP1, GPT2, GSK3B, HADH, HDAC2, HEG1, HIP1R, HMGB3, HMGXB4, HNRNPDL, HOMER2, HSP90AB1, HSPH1, ID3, IFRD2, IGLL1, IKZF2, IL7R, ILF3, IMMT, INPP5K, INTS7, IPO4, IPO5, ITGB2, IVD, JUN, JUNB, KAT2A, KDM1A, KDM3A, KHDRBS1, KIAA0753, KIF14, KIF18B, KIF3A, KLF2, LARP4, LDHA, LDLRAD4, LIMD2, LRPPRC, LRRC1, MAD2L2, MAP3K1, MAP3K2, MAP3K7, MAPKAPK5, MAPRE1, MAZ, MBTPS1, MCM10, MCM2, MCM3, MCM5, MCPH1, MDK, MEIS1, MELK, MID1IP1, MIMS1, MIS18A, MLEC, MRPL15, MRPS27, MRPS33, MRTO4, MTHFSD, MTRR, MYBL2, NAA15, NAA25, NAP1L1, NAT10, NCAPG, NCLN, NDUFV3, NFIX, NHP2, NLN, NNT, NOAZFP, NOC3L, NOL9, NOP14, NOP56, NREP, NSRP1, NT5C2, NUCKS1, NUMB, NUP107, NUP210, ODC1, ORC6, OXSR1, PA2G4, PABPC1L, PAN3, PARP16, PCM1, PCMT1, PDAP1, PDCD6IP, PDCL, PEBP1, PELI1, PFAS, PGD, PGM2, PHF3, PHF6, PHF8, PITPNC1, PLK3, PLOD1, POLA1, POLQ, POM121, PPIF, PPP4R1, PPP4R3B, PRDX1, PRPF19, PRPF40A, PSMD1, PTPN4, PTPN7, PUM2, RAB10, RABL6, RAE1, RALGDS, RB1CC1, RBM19, RFC3, RFC4, RFWD3, RGS12, ROBO1, RPAP3, RPL7L1, RPRD1A, RRP12, RRS1, RSL24D1, RTKN2, RTTN, RUSC2, RUVBL2, SAR1A, SCAF1, SFPQ, SFXN1, SHOC2, SIVA1, SLBP, SLC16A1, SLC17A9, SLC1A5, SLC20A1, SLC25A53, SLC4A7, SLC7A1, SLC7A2, SLF1, SLFN11, SMAP1, SMARCA2, SMARCA5, SNRPA1, SNRPB, SNRPD1, SNRPE, SOD2, SOX4, SREK1, SRP9, SRPK2, SRSF2, SRSF4, SSB, STC2, STMN1, STOML2, SYNCRIP, SYNJ2, TAF1B, TAOK3, TBL1XR1, TCOF1, TCP1, TEX2, TFAM, THOC1, THOC7, THRAP3, TIAL1, TIAM1, TIAM2, TIMM44, TLE3, TMEM65, TMEM97, TONSL, TOP2B, TPM4, TRAP1, TSC22D3, TSN, TTK, TXLNG, TXNRD1, U2AF2, UBAC2, UBASH3B, UBE2G1, UBE2G2, UBE2N, UBE3A, UBIAD1, UMAD1, UNC93B1, UNG, UPF1, URB1, USP36, USP39, USP47, UTP20, VAT1, VAT1L, VMA21, WDR12, WDR36, WDR70, WDR75, WDR82, WWC1, XPO1, XPO5, XRCC3, XYLT1, ZCCHC8, ZFP36L1, ZHX2, ZMYND8, ZNF107, ZNF384, ZNF395, ZNF638, ZNF644, ZNF91, ZW10
Column: BLOOD_BLD-2025-028877-mmc3.csv--Suppl_Table_3_Genes_bound_by_LIN28B_DBG_and_their_differential_expression_upon_LIN28B_KD_in_SEM_cells_downregulared_genes_log2FoldChange_0

Paper: PMC13793282
